Paper: PMC10642963 (part 2 of 2)
Source: Rummagene, which extracts columns of genes from supplementary tables. Genes are given as human symbols even where the study used another organism, and not in the table's order.

Column: elife-85383-fig5-data1.xlsx-Probe_Details-Unnamed_2
Genes (1777): A2M ABCB1 ABCF1 ABL1 ACOT12 ACSF3 ACTA2 ACTB ACTR3B ACVR1B ACVR1C ACVR2A ADA ADAM12 ADGRE1 ADGRE5 ADH4 ADH6 ADM ADORA2A AFDN AICDA AIRE AKAP1 AKR1C4 AKT1 AKT2 AKT3 ALCAM ALDOC ALK ALKBH2 ALKBH3 AMBP AMER1 AMH ANGPT1 ANGPT2 ANGPTL4 ANKRD28 ANLN ANP32B ANXA1 APC APH1B API5 APLNR APOA1 APOA2 APOA4 APOB APOC3 APOE APOL6 APOM APP AQP9 AR AREG ARG1 ARG2 ARID1A ARID1B ARID2 ARMH3 ARNT ARNT2 ASCL1 ASL ASPA ASPG ASPNAT ASXL1 ATF1 ATF2 ATF3 ATG10 ATG12 ATG16L1 ATG5 ATG7 ATM ATOX1 ATP11C ATP2A2 ATP5F1D ATP5ME ATR ATRX AURKA AURKB AXIN1 AXIN2 AXL B2M BAD BAG1 BAGE BAIAP3 BAMBI BAP1 BATF BATF3 BAX BBC3 BBS1 BCAT1 BCL10 BCL2 BCL2A1 BCL2L1 BCL6 BCL6B BCOR BDNF BID BIRC3 BIRC5 BIRC7 BLK BLM BLNK BLVRA BMI1 BMP2 BMP4 BMP5 BMP6 BMP7 BMP8A BMPR1B BNIP3 BNIP3L BRAF BRCA1 BRCA2 BRD2 BRD3 BRD4 BRD7 BRIP1 BST1 BST2 BTK BTLA C1QA C1QB C1QBP C1R C1S C2 C3 C3AR1 C4BPA C5 C5AR1 C6 C7 C8A C8B C8G C9 CACNA1C CACNA1D CACNA1E CACNA1G CACNA1H CACNA2D1 CACNA2D2 CACNA2D3 CACNA2D4 CACNB2 CACNB3 CACNB4 CACNG1 CACNG4 CACNG6 CALML3 CALML5 CALML6 CAMK2B CAMP CAPN2 CARD11 CARD9 CASP1 CASP10 CASP12 CASP3 CASP7 CASP8 CASP9 CBL CBLC CCL1 CCL11 CCL13 CCL14 CCL15 CCL16 CCL17 CCL18 CCL19 CCL2 CCL20 CCL21 CCL22 CCL23 CCL24 CCL25 CCL26 CCL27 CCL28 CCL4 CCL5 CCL7 CCL8 CCNA1 CCNA2 CCNB1 CCNB3 CCND1 CCND2 CCND3 CCNE1 CCNE2 CCNO CCR1 CCR2 CCR3 CCR4 CCR5 CCR6 CCR7 CCR9 CCRL2 CD14 CD160 CD163 CD164 CD180 CD19 CD1A CD1B CD1C CD1D CD1E CD2 CD200 CD207 CD209 CD22 CD24 CD244 CD247 CD27 CD274 CD276 CD28 CD300A CD33 CD34 CD36 CD37 CD38 CD3D CD3E CD3G CD4 CD40 CD40LG CD44 CD46 CD47 CD48 CD5 CD53 CD55 CD58 CD59 CD6 CD63 CD68 CD69 CD7 CD70 CD74 CD79A CD79B CD80 CD81 CD83 CD84 CD86 CD8A CD8B CD9 CD96 CD99 CDC14A CDC14B CDC20 CDC25A CDC25B CDC25C CDC6 CDC7 CDH1 CDH11 CDH2 CDH3 CDH5 CDK1 CDK2 CDK4 CDK6 CDKN1A CDKN1B CDKN1C CDKN2A CDKN2B CDKN2C CDKN2D CEACAM1 CEACAM3 CEACAM6 CEACAM8 CEBPA CEBPB CEBPE CENPF CEP55 CES3 CFB CFD CFI CFP CGAS CHAD CHEK1 CHEK2 CHIT1 CHUK CIC CKLF CLCF1 CLEC14A CLEC4A CLEC4C CLEC4E CLEC5A CLEC6A CLEC7A CLU CMA1 CMKLR1 CMTM4 CMTM6 CNOT2 CNTFR COL11A1 COL11A2 COL17A1 COL1A1 COL1A2 COL24A1 COL27A1 COL2A1 COL3A1 COL4A3 COL4A4 COL4A5 COL4A6 COL5A1 COL5A2 COL6A3 COL6A6 COLEC12 COMP COX4I1 COX5B COX6A1 COX6B1 COXFA4L2 CPA3 CPSF7 CR1 CR2 CRABP2 CREB1 CREB3L1 CREB3L3 CREB3L4 CREB5 CREBBP CRLF2 CRP CSF1 CSF1R CSF2 CSF2RB CSF3 CSF3R CST2 CT45A1 CTAGE1 CTCFL CTLA4 CTNNB1 CTSG CTSH CTSL CTSS CTSW CUL1 CX3CL1 CX3CR1 CXADR CXCL1 CXCL10 CXCL11 CXCL12 CXCL13 CXCL14 CXCL16 CXCL2 CXCL3 CXCL5 CXCL6 CXCL8 CXCL9 CXCR1 CXCR2 CXCR3 CXCR4 CXCR5 CXCR6 CXXC4 CXXC5 CYBB CYFIP2 CYLD CYP19A1 CYP8B1 DAB2 DACH2 DAXX DDB2 DDIT3 DDIT4 DDX43 DEFB1 DEFB134 DEPTOR DGLUCY DIPK2B DKK1 DKK2 DKK4 DLL1 DLL3 DLL4 DMBT1 DNAJC14 DNMT1 DNMT3A DOCK9 DPP4 DSC3 DSP DST DTX1 DTX3 DTX3L DTX4 DUOX1 DUSP1 DUSP10 DUSP2 DUSP4 DUSP5 DUSP6 DUSP8 E2F1 E2F3 E2F4 E2F5 EBI3 ECSIT EDN1 EFNA1 EFNA2 EFNA3 EFNA5 EGF EGFR EGR1 EGR2 EHHADH EIF2AK2 EIF2B4 EIF4EBP1 EIF5AL1 ELANE ELK1 ELMO1 ELOB ENDOG ENG ENO1 ENTPD1 EOMES EP300 EPCAM EPHA2 EPM2AIP1 EPO EPOR ERBB2 ERCC2 ERCC3 ERCC6 ERG ERO1A ESR1 ESR2 ETS1 ETS2 ETV1 ETV4 ETV7 EWSR1 EXO1 EYA1 EZH2 F12 F13A1 F2RL1 FAAP24 FADD FAM124B FANCA FANCB FANCC FANCE FANCF FANCG FANCL FAP FAS FASLG FBP1 FBXW7 FCAR FCER1A FCER1G FCER2 FCGRT FCN1 FCRL2 FEN1 FEZ1 FGF1 FGF10 FGF11 FGF12 FGF13 FGF14 FGF16 FGF17 FGF18 FGF19 FGF2 FGF20 FGF21 FGF22 FGF23 FGF3 FGF4 FGF5 FGF6 FGF7 FGF8 FGF9 FGFR1 FGFR2 FGFR3 FGFR4 FH FLG FLNA FLNB FLNC FLT1 FLT3 FLT3LG FN1 FOLH1 FOS FOSL1 FOXA1 FOXA2 FOXC1 FOXJ1 FOXL2 FOXM1 FOXO4 FOXP3 FPR1 FPR2 FPR3 FST FSTL3 FUBP1 FUT4 FUT5 FUT7 FUT8 FYN FZD1 FZD10 FZD2 FZD3 FZD4 FZD5 FZD6 FZD7 FZD8 FZD9 G6PD GABPA GADD45A GADD45B GADD45G GADL1 GAGE1 GAS1 GATA1 GATA2 GATA3 GBP1 GBP2 GBP4 GDF15 GDF6 GHR GIMAP4 GIMAP6 GLI1 GLI3 GLS GLUD1 GLUL GMIP GNA11 GNAQ GNAS GNG12 GNG4 GNG7 GNGT1 GNLY GOT1 GOT2 GPC4 GPI GPR160 GPSM3 GPT GPX1 GPX4 GRB2 GRB7 GRIA3 GRIN1 GRIN2A GRIN2B GSK3B GTF2H3 GTF3C1 GUSB GZMA GZMB GZMH GZMK GZMM H2AX H3-5 H3C10 H3C2 H3C8 HACD2 HAMP HAVCR2 HCK HDAC1 HDAC10 HDAC11 HDAC2 HDAC3 HDAC4 HDAC5 HDAC6 HDC HELLS HERC6 HES1 HES5 HEY1 HGF HHEX HHIP HIF1A HK1 HK2 HLA-A HLA-B HLA-C HLA-DMA HLA-DMB HLA-DOA HLA-DOB HLA-DPA1 HLA-DPB1 HLA-DQA1 HLA-DQA2 HLA-DQB1 HLA-DRA HLA-DRB1 HLA-DRB3 HLA-DRB4 HLA-DRB5 HLA-E HLA-F HLA-G HMGA1 HMGA2 HMGB1 HMGN5 HNF1A HOXA10 HOXA11 HOXA9 HPGD HPRT1 HRAS HSD11B1 HSD17B8 HSP90B1 HSPA1A HSPA2 HSPB1 IBSP ICAM1 ICAM2 ICAM3 ICAM4 ICAM5 ICOS ID1 ID2 ID4 IDH1 IDH2 IDO1 IER3 IFI16 IFI27 IFI35 IFI6 IFIH1 IFIT1 IFIT2 IFIT3 IFITM1 IFITM2 IFNA1 IFNA2 IFNA7 IFNA8 IFNAR1 IFNAR2 IFNB1 IFNG IFNGR1 IFNGR2 IFNL1 IFT70A IGF1 IGF1R IGF2R IGFBP3 IGLL1 IHH IKBKB IKBKE IKBKG IL10 IL10RA IL11 IL11RA IL12A IL12B IL12RB1 IL12RB2 IL13 IL13RA1 IL13RA2 IL15 IL15RA IL16 IL17A IL17B IL17F IL17RA IL17RB IL18 IL18R1 IL18RAP IL19 IL1A IL1B IL1R1 IL1R2 IL1RAP IL1RAPL2 IL1RN IL2 IL20RA IL20RB IL21 IL21R IL22 IL22RA1 IL22RA2 IL23A IL23R IL24 IL25 IL26 IL27 IL2RA IL2RB IL2RG IL3 IL32 IL33 IL33R IL34 IL36R IL3RA IL4 IL4R IL5 IL5RA IL6 IL6R IL6ST IL7 IL7R IL9 ILF3 INHBA INHBB INPP5D IRAK1 IRAK2 IRAK3 IRAK4 IRF1 IRF2 IRF3 IRF4 IRF5 IRF7 IRF8 IRF9 IRGM IRS1 ISG15 ISG20 ITCH ITGA1 ITGA2 ITGA2B ITGA3 ITGA4 ITGA5 ITGA6 ITGA7 ITGA8 ITGA9 ITGAE ITGAL ITGAM ITGAV ITGAX ITGB1 ITGB2 ITGB3 ITGB4 ITGB6 ITGB7 ITGB8 ITK ITPK1 JADE1 JAG1 JAG2 JAK1 JAK2 JAK3 JAM3 JAML JUN JUNB JUP KAT2B KBTBD8 KDM5C KDM6A KDR KEAP1 KIF2C KIR3DL2 KIR3DL3 KIT KITLG KLF4 KLRB1 KLRC1 KLRD1 KLRF1 KLRG1 KLRK1 KMT2C KMT2D KRAS KRT1 KRT10 KRT14 KRT18 KRT19 KRT5 KRT7 KYAT1 L1CAM LAG3 LAIR1 LAIR2 LAMA1 LAMA3 LAMA5 LAMB3 LAMB4 LAMC2 LAMC3 LAMP1 LAMP2 LAMP3 LAT LBP LCK LCN2 LCOR LCP1 LDHA LDHB LEF1 LEFTY1 LEFTY2 LEP LEPR LFNG LGALS3 LGR5 LIF LIFR LIG4 LILRA1 LILRA3 LILRA4 LILRA5 LILRB1 LILRB2 LILRB3 LILRB4 LOXL2 LRP1 LRP2 LRP5 LRP6 LRRC32 LRRN3 LTA LTB LTBP1 LTBR LTF LTK LY6E LY86 LY9 LY96 LYN LYZ MAD2L2 MAF MAGEA1 MAGEA12 MAGEA4 MAGEB2 MAGEC1 MAGEC2 MAML2 MAP2K1 MAP2K2 MAP2K4 MAP2K6 MAP3K1 MAP3K12 MAP3K13 MAP3K14 MAP3K20 MAP3K5 MAP3K7 MAP3K8 MAP4K2 MAPK1 MAPK10 MAPK11 MAPK12 MAPK14 MAPK3 MAPK8 MAPK8IP1 MAPK8IP2 MAPK9 MAPKAPK2 MAPT MARCO MASP1 MASP2 MAVS MBL2 MBNL1 MBNL3 MCAM MCAT MCL1 MCM2 MCM4 MCM5 MCM7 MDC1 MDM2 MDM4 ME2 MECOM MED12 MEF2C MEFV MELK MEN1 MERTK MET MFGE8 MFNG MGMT MIB1 MICA MICB MIF MKI67 MLANA MLF1 MLH1 MLLT3 MLPH MME MMP1 MMP11 MMP3 MMP7 MMP9 MMRN2 MNAT1 MNX1 MPL MPO MPPED1 MR1 MRC1 MRE11 MRM2 MRPL19 MS4A1 MS4A2 MS4A4A MS4A6A MSH2 MSH6 MSR1 MSRB2 MST1R MTF1 MTF2 MTOR MUC1 MUC4 MUTYH MX1 MXI1 MYB MYBL2 MYC MYCN MYCT1 MYD88 NAALAD2 NASP NAT1 NBN NCAM1 NCF4 NCOR1 NCOR2 NCR1 NDC1 NDC80 NDUFA1 NDUFA11 NDUFA12 NDUFA13 NDUFA2 NDUFA3 NDUFA6 NDUFA7 NDUFB1 NDUFB10 NDUFB11 NDUFB4 NDUFB7 NDUFB8 NDUFS7 NDUFS8 NECTIN1 NECTIN2 NEFL NEIL1 NF1 NF2 NFAM1 NFATC1 NFATC2 NFATC3 NFATC4 NFE2L2 NFIL3 NFKB1 NFKB2 NFKBIA NFKBIE NFKBIZ NGF NGFR NID2 NKD1 NKG7 NKX2-1 NKX3-1 NLRC5 NLRP3 NOD1 NOD2 NODAL NOG NOS1 NOS2 NOS3 NOTCH1 NOTCH2 NOTCH3 NOX1 NPM1 NPM2 NR3C1 NR4A1 NR4A3 NRAS NRDE2 NRP1 NSD1 NSD2 NSD3 NT5E NTF3 NTHL1 NTRK1 NTRK2 NUF2 NUMBL NUP107 NUPR1 OAS1 OAS2 OAS3 OASL OAT OAZ1 OLFML2B OLR1 OPN3 ORC6 OSM OTC OTOA P2RY13 P4HA1 P4HA2 PAK3 PAK5 PALMD PARP12 PARP4 PARP9 PASD1 PAX3 PAX5 PAX8 PBK PBRM1 PBX1 PBX3 PC PCK1 PCK2 PCNA PDCD1 PDCD1LG2 PDGFA PDGFB PDGFC PDGFD PDGFRA PDGFRB PDK1 PDPN PDZK1IP1 PEBP1 PECAM1 PF4 PFKFB3 PFKM PGF PGM2 PGPEP1 PGR PHF6 PHGDH PIAS4 PIK3CA PIK3CB PIK3CD PIK3CG PIK3R1 PIK3R2 PIK3R3 PIK3R5 PIM1 PIN1 PITX2 PKM PKMYT1 PKP3 PLA1A PLA2G10 PLA2G1B PLA2G2A PLA2G3 PLA2G4A PLA2G4C PLA2G4E PLA2G4F PLA2G5 PLA2G6 PLAT PLAU PLAUR PLCB1 PLCB4 PLCE1 PLCG2 PLD1 PLK1 PLOD2 PMAIP1 PMCH PMEL PML PMS2 PNMA1 PNOC POLB POLD1 POLD4 POLE2 POLR1B POLR1G POLR2A POLR2D POLR2H POLR2J POU2AF1 POU2F2 POU5F1 PPARG PPARGC1A PPARGC1B PPBP PPL PPP2CB PPP2R1A PPP2R2B PPP2R2C PPP2R3A PPP3CA PPP3CB PPP3CC PPP3R1 PPP3R2 PRAME PRC1 PRDM1 PRDX5 PRF1 PRG2 PRKAA2 PRKACA PRKACB PRKACG PRKAR1B PRKAR2A PRKAR2B PRKCA PRKCB PRKCD PRKCE PRKCG PRKDC PRKX PRL PRLR PRM1 PRMT8 PROM1 PRR5 PRUNE1 PSAT1 PSEN1 PSEN2 PSMB10 PSMB2 PSMB5 PSMB7 PSMB8 PSMB9 PSMC4 PSMD7 PSPH PTCD2 PTCH1 PTCRA PTGDR2 PTGER4 PTGS2 PTPN11 PTPN5 PTPRC PTPRR PTTG1 PTTG2 PUM1 PURA PVR PVRIG PYCARD PYCR1 PYCR2 PYCR3 RAB7A RAC1 RAC2 RAC3 RAD21 RAD50 RAD51 RAD51C RAD52 RAF1 RAG1 RANBP2 RASAL1 RASGRF1 RASGRF2 RASGRP1 RASGRP2 RB1 RBL2 RBP4 RBX1 REL RELA RELB RELN REN REPS1 RET RFC3 RFC4 RGMB RHOA RHOB RICTOR RIGI RIMKLA RIMKLB RIN1 RIPK1 RIPK2 RIPK3 RNF43 RNLS ROBO4 ROCK1 ROPN1 ROR2 RORA RORC RPA3 RPL23 RPL7A RPLP0 RPS27A RPS6 RPS6KA5 RPS6KA6 RPS6KB1 RPTOR RRAD RRAS2 RRM2 RSAD2 RUNX1 RUNX1T1 RUNX3 RXRG RYBP S100A12 S100A7 S100A8 S100A9 S100B SAA1 SAMD9 SAMSN1 SBNO2 SDHA SELE SELENOK SELL SELP SELPLG SEMG1 SERINC1 SERINC2 SERINC3 SERINC5 SERPINA1 SERPINB2 SERPINB5 SERPING1 SERPINH1 SETBP1 SETD2 SF3A1 SF3B1 SFN SFRP1 SFRP2 SFRP4 SFXN1 SGK1 SGK2 SH2B2 SH2D1A SH2D1B SHC1 SHC2 SHC3 SHC4 SIGIRR SIGLEC1 SIGLEC5 SIGLEC8 SIN3A SIRPA SIRPB2 SIRT4 SIX1 SKP1 SKP2 SLAMF1 SLAMF6 SLAMF7 SLC11A1 SLC16A1 SLC16A2 SLC1A5 SLC25A1 SLC2A1 SLC39A6 SLC7A5 SMAD2 SMAD3 SMAD4 SMAD5 SMAD9 SMAP1 SMARCA4 SMARCB1 SMC1A SMC1B SMC3 SMO SMPD3 SNAI1 SNAI2 SNCA SOCS1 SOCS2 SOCS3 SOD1 SOD2 SOS1 SOS2 SOST SOX10 SOX11 SOX17 SOX2 SOX9 SP1 SPA17 SPACA3 SPANXB1 SPIB SPINK1 SPINK5 SPN SPO11 SPOP SPP1 SPRED1 SPRY1 SPRY2 SPRY4 SRD5A2 SREBF1 SRP54 SRR SRSF2 SSX1 ST6GAL1 STAG2 STAT1 STAT2 STAT3 STAT4 STAT5B STAT6 STC1 STING1 STK11 STK11IP STMN1 SUV39H2 SYCP1 SYK SYT17 TAB1 TACSTD2 TAF3 TAL1 TANK TAP1 TAP2 TAPBP TAPBPL TBC1D10B TBK1 TBL1XR1 TBP TBX21 TBXAS1 TCF3 TCF7 TCF7L1 TCL1A TCL1B TDO2 TECR TERT TET2 TFDP1 TFE3 TFEB TFRC TGFB1 TGFB2 TGFB3 TGFBR1 TGFBR2 THBD THBS1 THBS4 THEM4 THY1 TIAM1 TICAM1 TIE1 TIGIT TIRAP TLK2 TLR1 TLR10 TLR2 TLR3 TLR4 TLR5 TLR6 TLR7 TLR8 TLR9 TLX1 TMEFF2 TMEM140 TMEM163 TMEM45B TMPRSS2 TMUB2 TNC TNF TNFAIP3 TNFAIP6 TNFRSF10A TNFRSF10B TNFRSF10C TNFRSF10D TNFRSF11A TNFRSF11B TNFRSF12A TNFRSF13B TNFRSF13C TNFRSF14 TNFRSF17 TNFRSF18 TNFRSF1A TNFRSF1B TNFRSF25 TNFRSF4 TNFRSF8 TNFRSF9 TNFSF10 TNFSF11 TNFSF12 TNFSF13 TNFSF13B TNFSF14 TNFSF15 TNFSF18 TNFSF4 TNFSF8 TNFSF9 TNKS TNN TNR TOLLIP TOP2A TOX TP53 TP73 TPI1 TPM1 TPM4 TPO TPR TPTE TRAF1 TRAF2 TRAF3 TRAF6 TRAF7 TRAT1 TREM1 TREM2 TRIM21 TSC1 TSHR TSLP TSPAN7 TTK TTPA TTR TUBB TWF1 TWIST1 TWIST2 TXK TXN2 TXNIP TYK2 TYMP TYMS UBA7 UBB UBC UBE2C UBE2T ULBP2 UQCR10 UQCR11 UQCRQ USP9Y UTY VCAM1 VCAN VEGFA VEGFB VEGFC VEGFD VHL VSIR VTCN1 WDR76 WEE1 WIF1 WIPF1 WNT10A WNT10B WNT11 WNT16 WNT2 WNT2B WNT3 WNT3A WNT4 WNT5A WNT5B WNT6 WNT7A WNT7B WRN WT1 XCR1 XPA XRCC4 YTHDF2 ZAP70 ZBTB16 ZBTB20 ZBTB32 ZC3H12A ZEB1 ZEB2 ZIC2 ZNF205
